Gene lists read by software from the paper's tables and supplementary files (Rummagene). Names were converted to human gene symbols, whatever the organism studied; row order is not kept.

Genes (20): BBS9, C12orf57, C2, C3, C4A, C5, C6, C7, C9, CD82, CKLF, MIEN1, NUCLEOLIN, PLAC8, POLR3E, POLR3F, POLR3G, POLR3H, SUPT20H, TBL1XR1
Column: pwad065_suppl_supplementary_tables_s1.xlsx-CON-Case_No

Paper: PMC11214834
